Gene lists read by software from the paper's tables and supplementary files (Rummagene). Names were converted to human gene symbols, whatever the organism studied; row order is not kept.

Genes (12): ADGRG6 ANXA1 CAPG CLC CTRB1 DDX55 OSCAR OXSR1 PICALM PTGDS S100A8 VCAN
Column: 13287_2023_Article_3573.nxml--Gene_names
Caption: well as elevated levels of CTRB1, were associated with responsiveness to MSC therapy (Table **3**)  Final model of the multivariate logistic regression analysis in the training setDDX55AGRG6PICALCTRB1ANXA1

Genes (6): ANXA1 CTRB1 DDX55 OSCAR OXSR1 VCAN
Column: 13287_2023_3573_MOESM2_ESM.docx-0-Protein_names
Caption: in plasma with significant FC and p values between the responders and non-responders (Table **2**)  Additional file 2. Table S1: Coefficients of 10 proteins screened by LASSO regression

Paper: PMC10712100
